Paper: PMC9536645 (part 13 of 15)
Gene lists read by software from the paper's tables and supplementary files (Rummagene). Names were converted to human gene symbols, whatever the organism studied; row order is not kept.

Column: ppat.1010867.s011.xlsx-S1_File_sheet_R-HUGO_ID
Genes (2022): AAGAB, AARS1, AASS, ABCA2, ABCA3, ABCA8, ABCE1, ABCF1, ABCG2, ABHD10, ABHD3, ABI1, ABI2, ABI3BP, ABRACL, ABRAXAS1, ACACB, ACADL, ACAP2, ACE, ACKR1, ACLY, ACP1, ACSL1, ACSL4, ACTB, ACTG1, ACTL6A, ACTN1, ACTN2, ACTR10, ACTR2, ACTR3, ACVR1, ACVR1B, ADAM10, ADAM12, ADAMTS17, ADAMTS2, ADAMTS5, ADAMTS9, ADAMTSL3, ADCY4, ADCY9, ADGRD1, ADGRG1, ADGRG6, ADGRL4, ADGRV1, ADIPOR2, ADM, ADRA1A, ADRA2A, ADRB2, ADSS2, AFG2B, AFTPH, AGBL1, AGER, AGFG1, AGPAT4, AGPAT5, AHCTF1, AHCYL2, AHNAK, AIDA, AK3, AK4, AKAP13, AKAP7, AKAP9, ALDH18A1, ALDH1A3, ALDH1B1, ALDH1L2, ALDH2, ALDH3A2, ALDH5A1, ALG3, ALOX5AP, ALPK3, ALS2CL, AMOTL1, AMOTL2, ANKRD10, ANKRD13C, ANKRD13D, ANKRD29, ANKRD44, ANKS1A, ANLN, ANO1, ANO10, ANPEP, ANXA3, ANXA5, AOC3, AP1B1, AP1G2, AP3B1, AP3M2, AP4E1, APBB1IP, API5, APLP2, APOB, APOD, APOE, AQP4, AQP9, ARAP2, ARCN1, ARF1, ARF4, ARF6, ARHGAP21, ARHGAP29, ARHGAP35, ARHGAP44, ARHGAP6, ARHGEF26, ARHGEF3, ARHGEF38, ARHGEF6, ARHGEF9, ARID3A, ARL1, ARL4C, ARL6IP6, ARMCX3, ARMCX4, ARPC2, ARRB1, ARVCF, ASAP1, ASCC3, ASDURF, ASPH, ASPM, ATE1, ATF7IP2, ATG3, ATIC, ATL3, ATOH8, ATP11A, ATP11C, ATP13A3, ATP13A4, ATP2B1, ATP5F1A, ATP5F1C, ATP5MC3, ATP5MF, ATP5PB, ATP5PD, ATP5PF, ATP6AP1, ATP6V1A, ATP6V1B2, ATP6V1F, ATP6V1H, ATP8A1, ATR, ATXN7L3B, AZIN1, B3GALNT1, BABAM1, BACE2, BACH1, BAG3, BAG4, BAIAP2, BASP1, BAZ1A, BAZ2B, BCAS3, BCAT1, BCL10, BCL6, BCOR, BEND6, BFAR, BICD1, BICRAL, BID, BLOC1S2, BLOC1S6, BMAL2, BMF, BMP1, BMP2, BMP4, BMP5, BNIP3, BNIP3L, BOLA3, BPNT2, BRCA1, BRIP1, BTBD19, BTD, BTF3, BTG2, BTLA, BTN3A1, BUB1, BZW1, C1QTNF7, C1RL, C4BPA, C5, C7, CA1, CA12, CA5B, CAB39, CAB39L, CACHD1, CACNA1D, CACNA2D2, CADM1, CALD1, CALM1, CALR, CALU, CAMK2N1, CAMLG, CANX, CAP1, CAPN3, CAPZA1, CAPZA2, CAPZB, CARMIL1, CARNMT1, CARS1, CASP3, CASP7, CASS4, CAT, CAV1, CAV2, CAVIN2, CBX7, CCBE1, CCDC134, CCDC14, CCDC141, CCDC18, CCDC59, CCDC68, CCDC71L, CCDC73, CCDC80, CCDC88A, CCDC9B, CCN2, CCN4, CCNA2, CCNG1, CCPG1, CCT2, CCT3, CCT4, CCT5, CCT6A, CCT8, CD163, CD164, CD2, CD24, CD248, CD274, CD276, CD37, CD47, CD74, CD83, CD9, CDC27, CDC42BPB, CDC42EP3, CDC42SE1, CDC50A, CDH13, CDH19, CDK4, CDR2, CDV3, CEBPB, CEBPG, CEBPZ, CELF1, CEMIP, CENPC, CENPE, CENPF, CENPL, CEP170, CEP20, CEP97, CERS5, CERS6, CFD, CFL1, CFLAR, CGAS, CGGBP1, CGNL1, CHAC2, CHCHD2, CHCHD3, CHD6, CHEK1, CHI3L1, CHL1, CHM, CHMP1A, CHMP1B, CHMP2B, CHORDC1, CHRM3, CHST15, CHSY1, CIAO2A, CIITA, CILK1, CILP, CISD1, CITED2, CKAP2, CKAP4, CKAP5, CLCA2, CLCC1, CLDN1, CLDN12, CLDN18, CLDND1, CLEC5A, CLIC4, CLIC5, CLINT1, CLIP1, CLK1, CLMP, CLNS1A, CLPB, CLTC, CMAS, CMPK1, CMTM6, CNEP1R1, CNIH1, CNN3, CNOT2, COA6, COBL, COL15A1, COL1A1, COL1A2, COL3A1, COL4A1, COL4A3, COL5A1, COL5A2, COL6A1, COL6A2, COL6A3, COL6A5, COL6A6, COLEC10, COLGALT1, COMMD8, COPB1, COPB2, COPS2, COPS5, COPS8, CORO1C, CORO2B, COTL1, COX18, COX4I1, COX5A, COX6C, COX7A2, COX7B, COX7C, COXFA4, CPA3, CPB2, CPD, CPED1, CPSF2, CR1, CREG1, CRISPLD2, CRK, CRLS1, CRNKL1, CRTAC1, CRYBG1, CSDE1, CSE1L, CSGALNACT2, CSNK1A1, CSNK1G3, CSRP1, CTBS, CTHRC1, CTSA, CTSB, CTSC, CTSE, CWC15, CX3CR1, CXCL12, CXCL14, CXCL9, CXCR2, CXXC4, CYB5D2, CYB5R2, CYFIP2, CYLD, CYP1B1, CYP4F3, CYP7B1, CYRIB, CYTIP, DAB2IP, DAP3, DAPK1, DAPK2, DARS1, DCC, DCDC2, DCDC2B, DCK, DCLK1, DCP2, DDX17, DDX21, DDX52, DEK, DENND11, DENND2A, DENND2B, DENND4A, DENND5A, DGUOK, DHRS9, DHX29, DIMT1, DIO2, DIPK1A, DIPK1B, DKC1, DLAT, DMAP1, DNAJA2, DNAJA3, DNAJB11, DNAJB6, DNAJB9, DNAJC10, DNAJC18, DNAJC3, DNAJC8, DNALI1, DNTTIP2, DOCK6, DOK6, DPP6, DPYSL2, DPYSL3, DRAM2, DSE, DST, DUSP16, DUSP4, DUSP7, DYNC2H1, DYNLL1, E2F3, EAF2, ECE1, ECHDC2, ECT2, EDEM3, EEA1, EEF1AKMT3, EEF1B2, EEF1G, EEF2, EFCC1, EGFR, EGLN3, EGR1, EGR2, EHBP1, EI24, EIF1B, EIF2S1, EIF2S2, EIF3A, EIF3E, EIF3H, EIF3M, EIF4A1, EIF4A2, EIF4E, EIF4G1, ELK4, ELL2, ELOC, ELOVL5, ELOVL6, EMB, EMC4, EMILIN1, EML1, EMP2, ENAH, ENTPD1, ENTPD7, ENTREP1, EPB41L2, EPB41L5, EPS8, EPS8L2, ERBB2, ERBIN, ERCC6, ERH, ERICH4, ERO1A, ESCO2, ESF1, ESYT3, ETV1, ETV5, EVC, EVI2A, EVL, EVPL, EXOC1, EXOC7, EXOC8, EXPH5, EYA4, EZH2, F8, FADS1, FAHD1, FAHD2A, FAM114A1, FAM114A2, FAM117A, FAM120B, FAM13A, FAM13B, FAM161B, FAM167A, FAM169A, FAM171B, FAM184A, FAM20C, FAM234B, FAM32A, FAM53B, FAM91A1, FANCC, FAP, FAR1, FARP1, FASN, FAT3, FAXDC2, FBLIM1, FBN1, FBXO22, FBXO25, FBXO32, FBXO45, FCER1A, FCHSD1, FCMR, FDPS, FERMT1, FGF7, FGFR1OP2, FH, FHL1, FIBIN, FILIP1, FKBP10, FKBP14, FLRT3, FLT1, FLT4, FMO2, FMO5, FNDC3A, FNDC3B, FNIP1, FNIP2, FOLR1, FOS, FOSB, FOXA2, FOXQ1, FPR1, FRAS1, FREM2, FRMD3, FRMD4B, FRMD6, FRMD8, FRY, FSCN1, FSTL1, FTH1, FUBP3, FUCA2, FYB1, FYTTD1, FZD1, FZD5, FZD8, G0S2, G3BP1, GABPB2, GADD45A, GADD45GIP1, GALNT13, GALNT15, GALNT5, GALNT7, GAR1, GARS1, GART, GASK1B, GATA6, GBE1, GCA, GCH1, GCLC, GCLM, GCNT1, GDF10, GDF15, GDI2, GEM, GEMIN2, GEMIN6, GFM1, GFOD1, GFOD2, GFPT1, GGCT, GGNBP2, GGPS1, GHITM, GHR, GIGYF2, GIMAP6, GINM1, GJA1, GKN2, GLCCI1, GLDN, GLIPR1, GLO1, GLRX3, GLUL, GMDS, GMFB, GMNN, GNA13, GNAI2, GNAS, GNG10, GNG12, GNL1, GNL2, GNL3, GNPNAT1, GNPTAB, GNS, GOLGA4, GOLPH3, GOLT1B, GPATCH4, GPC6, GPCPD1, GPD1L, GPI, GPM6A, GPM6B, GPR160, GPR161, GPR4, GPRASP1, GPRC5A, GPRC5B, GPX8, GREM1, GRIA1, GSE1, GSR, GSTO1, GTF2A1, GTF2H3, GTPBP4, GYG1, H1-0, H1-2, H2AC18, H2AZ1, H2BC18, H2BC8, HACD2, HACD4, HADHA, HADHB, HARS1, HAT1, HAUS6, HCLS1, HDAC2, HDAC4, HDGF, HDLBP, HECA, HECTD4, HEG1, HELLS, HEMK1, HERC4, HERC6, HEXB, HHIP, HID1, HIF1A, HIF3A, HIGD1A, HINT1, HIPK3, HLA-DMA, HLA-DRA, HLF, HM13, HMGA1, HMGA2, HMGB1, HMGB2, HMGN1, HMOX1, HNF1B, HNRNPAB, HNRNPD, HNRNPDL, HNRNPF, HNRNPH2, HNRNPK, HNRNPR, HOMER1, HPF1, HPGD, HPGDS, HPRT1, HS3ST3A1, HS3ST3B1, HSD17B10, HSD17B6, HSD17B7, HSP90AB1, HSP90B1, HSPA4, HSPA5, HSPA8, HSPA9, HSPB1, HSPD1, HSPH1, HTR2A, HTRA1, HYAL1, HYCC1, HYI, IARS1, IBA57, ICA1L, ICMT, IDE, IDH1, IFNGR2, IFT140, IGF1, IGF2, IGF2R, IGFBP4, IGFBP5, IGIP, IGSF10, IGSF6, IHO1, IL17D, IL18R1, IL18RAP, IL1R1, IL1R2, IL1RAP, IL2RA, IL2RB, IL33R, IL5, ILF2, IMMT, IMPA1, INPP5E, INSIG1, INTS13, INTS6, INVS, IPMK, IPO5, IPO7, IQCB1, IQCN, IQGAP1, IRAK2, IRAK3, ITFG2, ITGA2, ITGAV, ITGB1, ITGB1BP1, ITGB8, ITIH5, ITPR1, JAK1, JAK3, JMJD1C, JPH1, JUN, JUNB, JUP, KANK2, KANSL1L, KANTR, KARS1, KAT2B, KAT6B, KAT7, KATNBL1, KAZN, KBTBD11, KCNB1, KCNC3, KCNC4, KCND3, KCNE4, KCNJ1, KCNJ13, KCNS3, KCTD16, KCTD20, KCTD9, KDELR1, KDELR2, KDELR3, KDM2B, KHDRBS1, KHDRBS2, KHSRP, KIAA0040, KIAA0319L, KIAA0408, KIAA1328, KIAA1549, KIAA1614, KIF11, KIF13A, KIF18A, KIF20B, KIF23, KIF26B, KIT, KLF13, KLF4, KLF6, KLF7, KLHL2, KLHL28, KLHL8, KMT2A, KPNA3, KPNB1, KRAS, KRT10, KTN1, L1TD1, LACC1, LACTB2, LAMA2, LAMA3, LAMA4, LAMC1, LAPTM4B, LAPTM5, LARGE1, LARP1, LARP1B, LARS1, LBR, LCP1, LDHA, LDHB, LDLRAD2, LEPROT, LETM2, LGR5, LHFPL5, LIFR, LIMCH1, LIMD1, LIN7C, LIPG, LITAF, LMAN1, LMAN2L, LMBRD1, LMCD1, LMF1, LMNB1, LMO7, LMTK1, LMTK2, LNX2, LOX, LPAR1, LPGAT1, LPP, LRBA, LRCH3, LRIG1, LRIG2, LRMDA, LRP12, LRP2BP, LRP4, LRP5, LRP8, LRPPRC, LRRC59, LRRK2, LRRN3, LRRN4, LRRTM4, LSAMP, LSM11, LSM12, LSM5, LTBP4, LUM, LUZP2, LYAR, LYN, LYPLA1, LYPLA2, MACF1, MACROH2A1, MAF, MAGED1, MAGI2, MAGI3, MAL, MALSU1, MAN1C1, MANEA, MAP1B, MAP2K3, MAP4K2, MAP4K4, MAPK14, MAPK6, MARCHF3, MARCHF8, MARCKS, MARCKSL1, MASP1, MAT2B, MBD4, MBIP, MCM4, MCMBP, MCTP1, MCTP2, MCUB, MDC1, MDH1, ME1, ME2, MED25, MEDAG, MEGF6, MEIS3, MEMO1, MERTK, MESD, METTL9, MFAP3, MFAP4, MFSD6, MGAM, MGAM2, MGAT4B, MGAT4C, MGST1, MICAL3, MIDEAS, MIF, MILR1, MINPP1, MITD1, MKI67, MLANA, MLLT11, MLYCD, MMADHC, MMD, MME, MMP14, MMP2, MMP28, MMP7, MOB1A, MORF4L2, MOSPD1, MPC2, MPHOSPH9, MPL, MPP1, MPRIP, MPZL1, MRPL18, MRPL3, MRPL32, MRPL34, MRPL36, MRPL40, MRPL42, MRPL48, MRPL57, MRPS16, MRPS27, MRPS33, MRPS35, MS4A1, MS4A2, MSANTD3, MSI2, MSL1, MT-ATP6, MT-ATP8, MT-CO3, MT-ND3, MT-ND4, MT-ND4L, MT-ND5, MTCL2, MTDH, MTHFD2, MTLN, MTMR6, MTPAP, MTPN, MTURN, MXD1, MYCBP, MYH10, MYH14, MYL12A, MYO10, MYO15B, MYO1C, MYO5C, MYO9A, MYRF, MYRIP, MZT1, N4BP1, N4BP2, NAA20, NAA25, NAA50, NACA, NAE1, NAGA, NAMPT, NAP1L1, NAPSA, NARS1, NATD1, NBEA, NBEAL1, NCALD, NCAPG, NCF2, NCKAP1, NCKAP5, NCOA1, NCOA2, NDFIP2, NDNF, NDRG2, NDST1, NDUFA12, NDUFA8, NDUFAF2, NDUFAF4, NDUFB4, NDUFS5, NDUFV2, NEDD4L, NEDD9, NEIL3, NEK7, NEMP2, NFASC, NFATC3, NHSL1, NHSL2, NID1, NID2, NIFK, NIP7, NIPA2, NKD1, NKG7, NLGN2, NLRC3, NME2, NOL8, NONO, NOP10, NOP14, NPAS2, NPEPPS, NPM1, NPNT, NQO1, NRAS, NRBP2, NRCAM, NRDC, NRK, NSF, NT5DC2, NTM, NTN1, NTN4, NTNG1, NTPCR, NUCLEOLIN, NUDT21, NUFIP2, NUP42, NUP62, NUPR1, NUSAP1, OAT, OAZ1, OAZ2, OCIAD1, OCLN, ODF2L, OGFRL1, OGG1, OLA1, OLFML2A, OPA1, OPHN1, OSBPL8, OSMR, OST4, OSTF1, OSTM1, OTUD1, OTUD6B, OTULINL, OXA1L, P3H2, P4HA1, P4HB, PABPN1, PAFAH1B2, PAICS, PAIP1, PAK2, PALS1, PAM, PAPOLA, PAPPA, PARD3B, PARD6G, PARK7, PATJ, PATL1, PATZ1, PCBD2, PCBP1, PCDH15, PCDHA10, PCDHGA4, PCDHGA5, PCDHGA7, PCGF6, PCNA, PCNT, PCNX1, PCSK1, PCSK5, PCYOX1, PDCD10, PDCD5, PDCD6, PDE1C, PDE5A, PDGFRA, PDIA3, PDIA4, PDIA6, PDK1, PDLIM1, PDLIM3, PDLIM5, PDLIM7, PDP2, PDPN, PDS5A, PDSS1, PDZD2, PEAK1, PER2, PER3, PFDN2, PFDN4, PFN1, PGAP4, PGD, PGM2, PGRMC1, PHACTR2, PHB1, PHC2, PHF20L1, PHTF2, PHYKPL, PI15, PICALM, PIGA, PIGX, PIM1, PIP5K1B, PITHD1, PITPNB, PITRM1, PJA2, PKM, PKNOX2, PLA2G2A, PLA2G4F, PLAGL2, PLAU, PLAUR, PLBD2, PLCE1, PLCL1, PLEK, PLEKHA5, PLEKHB2, PLEKHH2, PLEKHM3, PLIN2, PLLP, PLOD2, PLPP5, PLTP, PM20D2, PNO1, PNPLA8, PNRC2, PODXL, POGZ, POLDIP2, POLR2H, POLR2K, POLR2M, POMP, PON2, POR, POSTN, PPA1, PPA2, PPAT, PPHLN1, PPIB, PPIF, PPIG, PPIL1, PPL, PPM1K, PPM1L, PPP1CB, PPP1CC, PPP1R12B, PPP1R13B, PPP1R18, PPP2CA, PPP3CA, PPP3R1, PPP4R3B, PRDM11, PRDM2, PRDM6, PRDX1, PRDX3, PREX2, PRICKLE2, PRKAB1, PRKAR1A, PRKG2, PRKN, PRMT2, PRMT9, PRNP, PROSER2, PRPS2, PRR11, PRR16, PRRC1, PRRX1, PRX, PRXL2C, PSMA2, PSMA4, PSMA6, PSMA7, PSMB2, PSMB3, PSMC6, PSMD1, PSMD14, PSMD2, PSMD8, PSMG2, PSTPIP2, PTAR1, PTBP3, PTCH1, PTEN, PTGDS, PTGES3, PTGFRN, PTN, PTP4A2, PTPN13, PTPN21, PTPN4, PTPRB, PTPRC, PTPRM, PTPRQ, PTPRS, PTPRZ1, PTX3, PUM1, PUS7, PUS7L, PXDN, QPCT, QSER1, R3HDM1, RAB10, RAB11FIP1, RAB13, RAB18, RAB1A, RAB31, RAB37, RAB5A, RAB5C, RAB7A, RAB8B, RABGAP1L, RABGGTB, RAC1, RACK1, RAD23B, RAD51AP1, RAD52, RAD9B, RAI14, RALGAPA1, RALGPS1, RALGPS2, RAN, RANBP3L, RAP1B, RAP2B, RAP2C, RARB, RARRES1, RASA2, RASA3, RASGRF1, RB1, RBBP5, RBBP7, RBBP8, RBIS, RBL1, RBMS3, RBPJ, RCC2, RCN1, RECQL, REEP3, RELL1, RETREG3, RFK, RFTN1, RFX2, RGL3, RGS10, RGS13, RGS18, RGS7BP, RGS9, RHEB, RHOBTB3, RHOG, RHOQ, RIDA, RIMKLA, RIOK3, RIPK1, RIPOR2, RIT1, RMND1, RNF11, RNF128, RNF13, RNF149, RNF6, RNGTT, ROBO2, ROBO4, ROMO1, ROR2, RORA, RORB, ROS1, RPAIN, RPAP3, RPGR, RPIA, RPL10A, RPL13, RPL15, RPL18, RPL18A, RPL19, RPL22, RPL23, RPL23A, RPL24, RPL26, RPL27, RPL28, RPL32, RPL34, RPL36, RPL37, RPL37A, RPL38, RPL39, RPL5, RPL6, RPL7, RPL7L1, RPL8, RPLP0, RPN1, RPN2, RPRD2, RPS11, RPS14, RPS15, RPS15A, RPS16, RPS18, RPS19, RPS2, RPS20, RPS23, RPS24, RPS25, RPS27L, RPS29, RPS6, RPS7, RRAGC, RRBP1, RRM2, RSL1D1, RSL24D1, RSPO1, RSRC2, RTKN2, RTN4, RUFY1, RUNX1, RWDD1, RYR2, S100A11, S100A8, S100A9, S1PR1, S1PR3, SAMD12, SAMD5, SAMD8, SAMSN1, SAP30, SARAF, SAT1, SATB2, SBSPON, SC5D, SCAI, SCAPER, SCARB2, SCEL, SCLT1, SCN4B, SCN7A, SCNN1B, SCOC, SCPEP1, SCRG1, SCUBE1, SCUBE2, SCUBE3, SDAD1, SDCBP, SEC11A, SEC22B, SEC23A, SEC24A, SEC24D, SEC31A, SEC61B, SEC63, SEH1L, SELENOI, SELENOT, SELL, SEMA3A, SEMA3B, SEMA3E, SEMA5A, SEMA6A, SEMA6D, SERAC1, SERBP1, SERP1, SERPINE1, SERPINE2, SERPINF1, SERPINH1, SERTM1, SF3A3, SF3B6, SFRP1, SFTPC, SFTPD, SGCG, SGTB, SH3BGRL3, SH3GLB1, SHANK2, SHC1, SHLD3, SHMT1, SHOC1, SHROOM3, SIAH2, SIKE1, SIPA1L3, SIX4, SKI, SKIC3, SLAMF6, SLBP, SLC11A1, SLC14A1, SLC16A1, SLC16A10, SLC16A12, SLC16A6, SLC16A7, SLC18A2, SLC19A3, SLC1A1, SLC20A1, SLC24A1, SLC24A3, SLC25A24, SLC25A32, SLC25A37, SLC25A46, SLC25A5, SLC2A1, SLC30A1, SLC30A7, SLC33A1, SLC35E2B, SLC35F2, SLC35F5, SLC36A4, SLC38A6, SLC39A1, SLC39A14, SLC39A6, SLC39A8, SLC3A2, SLC4A7, SLC5A3, SLC5A9, SLC6A4, SLC7A1, SLC7A11, SLC7A2, SLC9B2, SLIT2, SLIT3, SLITRK6, SLMAP, SMAD1, SMAP2, SMC4, SMCHD1, SMIM10L1, SMIM30, SMS, SNAI2, SNRPA1, SNTB2, SNX1, SNX16, SNX18, SNX25, SNX27, SNX30, SNX6, SNX9, SOAT1, SOCS4, SOD2, SOSTDC1, SPAAR, SPARC, SPARCL1, SPART, SPAST, SPATA6, SPCS2, SPN, SPOCK1, SPOCK2, SPON1, SPP1, SPRING1, SPTAN1, SPTBN1, SPTLC1, SPTLC3, SPTSSA, SPX, SQLE, SQSTM1, SRF, SRFBP1, SRGN, SRP19, SRP72, SRP9, SRPK1, SRPRB, SRPX, SRRM2, SRSF9, SRXN1, SS18, SSB, SSBP2, SSR1, SSR3, ST6GALNAC3, ST8SIA1, STAG2, STARD3NL, STAU1, STC2, STEAP2, STIL, STIP1, STK11, STK26, STK38L, STOM, STRAP, STRN3, STX11, STXBP3, STXBP4, STXBP6, SULF1, SULF2, SULT1B1, SULT1C2, SUPV3L1, SURF4, SUSD2, SUZ12, SVIP, SYAP1, SYDE2, SYN1, SYNE1, SYNJ1, SYNJ2, SYNPO, SYPL1, SYT2, TAF15, TAF1D, TAF2, TAGLN, TAL1, TALDO1, TANC2, TANK, TAOK1, TARS1, TBC1D1, TBC1D10B, TBC1D13, TBC1D2B, TBC1D31, TBCA, TBK1, TBL1XR1, TBX2, TBX4, TCEA1, TCEAL1, TCEAL9, TCERG1, TCF21, TCF3, TCP1, TCP11L2, TDP2, TDRP, TENM1, TENM3, TET1, TFG, TFPI, TGFB2, TGFBI, TGFBR1, THBS1, THBS2, THSD1, THY1, TIAL1, TIGAR, TIMM17A, TIMM21, TIMM8B, TIMM9, TIMP1, TIMP3, TIPRL, TJP1, TK2, TLR1, TLR2, TLR4, TLR6, TM4SF1, TM9SF3, TMA7, TMED2, TMED3, TMED5, TMEFF2, TMEM108, TMEM123, TMEM130, TMEM144, TMEM167A, TMEM176B, TMEM178A, TMEM184C, TMEM243, TMEM263, TMEM33, TMEM38B, TMEM50A, TMEM65, TMEM68, TMEM74B, TMEM87B, TMF1, TMSB10, TMTC3, TMX1, TMX3, TNC, TNFAIP6, TNFAIP8, TNFRSF11B, TNFRSF14, TNFRSF21, TNFSF13, TNFSF15, TNIK, TNPO1, TNR, TNRC6A, TNS1, TNS2, TNS3, TNXB, TOM1L2, TOMM22, TOP1, TOP2A, TP53, TPBG, TPCN1, TPGS2, TPI1, TPM4, TPP1, TPPP, TPT1, TRAK1, TRAM1, TRAM2, TRANK1, TRAPPC11, TRAPPC6B, TRIM17, TRIM56, TRIM58, TRIM66, TRPC6, TRPS1, TRRAP, TSC1, TSEN15, TSHZ2, TSLIG3A, TSR1, TTC7A, TTC9C, TTLL7, TUB, TUBB, TUBE1, TWF1, TWSG1, TXN, TXNDC11, TXNDC12, TXNDC15, TXNRD1, UACA, UAP1, UBA2, UBA3, UBA52, UBA6, UBA7, UBC, UBE2A, UBE2B, UBE2D1, UBE2E1, UBE2G1, UBE2G2, UBE2H, UBE2V1, UBE2V2, UBE2W, UBE2Z, UBE3C, UBFD1, UBL3, UBLCP1, UBQLN1, UBXN4, UBXN7, UCHL5, UCK2, UFM1, UGCG, UGDH, UGP2, UNC13B, UQCR10, UQCRB, UQCRC2, USO1, USP3, UTP20, UTP4, UTRN, VAMP2, VASP, VBP1, VCAN, VDAC1, VEGFD, VEPH1, VEZF1, VIM, VLDLR, VMAC, VMP1, VPS26A, VPS37A, VPS8, VRK2, VSIG10, VSNL1, VTA1, WASHC4, WASL, WDFY1, WDR1, WDR12, WDR26, WDR43, WDR75, WDR82, WFS1, WIF1, WTAP, WWC2, XAF1, XPA, XPO1, XPO6, XPOT, XPR1, XRCC2, XRCC5, XXYLT1, YARS1, YBX1, YES1, YIPF2, YIPF5, YOD1, YWHAB, YWHAE, YWHAG, YWHAZ, YY1, ZBED3, ZBTB11, ZBTB35, ZBTB4, ZC3H15, ZC3H6, ZCRB1, ZDHHC20, ZDHHC23, ZFAND3, ZFAND4, ZFAND6, ZFHX3, ZFP36L1, ZFR, ZFYVE9, ZMAT1, ZMAT3, ZMIZ1, ZMPSTE24, ZMYM5, ZNF106, ZNF142, ZNF185, ZNF22, ZNF250, ZNF655, ZNF704, ZNF706, ZNHIT6, ZSWIM5, ZWILCH

Column: ppat.1010867.s011.xlsx-S1_File_sheet_S-HUGO_ID
Genes (147): ACHE, ADAR, AMY1C, ANGPT4, APOBEC3A, ATF3, ATP8A1, AXL, BATF2, BPIFB1, BST2, CCDC80, CCL7, CCL8, CDSN, CHP2, CIMAP1B, CLCA2, CLDN6, CMPK2, CMTR1, COL11A1, CRB2, CXCL10, CXCL11, DDX60, DDX60L, DEFB1, DHX58, DTX3L, EIF2AK2, EPSTI1, FFAR2, FOSB, FPR3, GADD45B, GBP1, GET1-SH3BGR, GMPR, GSTA2, HELZ2, HERC5, HERC6, HESX1, HILPDA, HMCN1, HSH2D, IFI27, IFI35, IFI44, IFI44L, IFI6, IFIH1, IFIT1, IFIT2, IFIT3, IFIT5, IFITM1, IFITM3, IL1RN, IL27, IL4I1, IRF7, IRF9, ISG15, ISG20, ITLN1, LAP3, LGALS9, LILRA5, LOX, LRP2, LRRK2, LY6E, MMRN1, MNDA, MSMB, MUC13, MUC5AC, MUC5B, MX1, MX2, MXRA5, NKAIN1, NOCT, NT5C3A, OAS1, OAS2, OAS3, OASL, OR6N1, OTOF, OXTR, PARP10, PARP12, PARP14, PARP9, PAX6, PLA2G2A, PLAAT2, PLSCR1, PML, PNCK, PNPT1, PRG4, PSCA, RIGI, RND1, RNF213, RSAD2, RTP4, SAMD9, SAMD9L, SCNN1G, SECTM1, SEPTIN4, SERPINB3, SHFL, SIGLEC1, SLC2A3, SLC5A3, SP100, SP110, SP140, STAP1, STAT1, STAT2, STATH, TAP1, TBC1D3K, TDRD7, TLR9, TNFSF13B, TRIM14, TRIM21, TRIM22, TRIM69, TYMP, UBE2L6, UNC93B1, UPK1B, URGCP-MRPS24, USP18, XAF1, ZBP1, ZBTB10, ZNFX1

Column: ppat.1010867.s011.xlsx-S1_File_sheet_T-HUGO_ID
Genes (122): ACHE, ADAR, ANGPT4, ATF3, ATP8A1, AXL, BATF2, BPIFB1, BST2, CCDC80, CCL7, CCL8, CDSN, CHP2, CIMAP1B, CLCA2, CLDN6, CMPK2, CMTR1, COL11A1, CRB2, CXCL10, CXCL11, DDX60, DHX58, DTX3L, EIF2AK2, EPSTI1, FFAR2, FOSB, FPR3, GADD45B, GET1-SH3BGR, GMPR, HELZ2, HERC6, HESX1, HILPDA, HMCN1, HSH2D, IFI35, IFI44, IFI44L, IFIH1, IFIT2, IFIT3, IFITM1, IL1RN, IL27, IL4I1, IRF7, IRF9, ISG15, ISG20, ITLN1, LAP3, LOX, LRP2, LRRK2, LY6E, MMRN1, MNDA, MSMB, MUC13, MUC5AC, MUC5B, MX1, NKAIN1, NOCT, NT5C3A, OAS1, OAS2, OAS3, OASL, OR6N1, OTOF, OXTR, PARP10, PARP12, PARP14, PARP9, PAX6, PLA2G2A, PLSCR1, PML, PNCK, PNPT1, PRG4, PSCA, RIGI, RND1, RNF213, RSAD2, RTP4, SAMD9L, SCNN1G, SECTM1, SERPINB3, SHFL, SIGLEC1, SLC5A3, SP110, SP140, STAP1, STAT1, TAP1, TDRD7, TLR9, TNFSF13B, TRIM14, TRIM21, TRIM22, TRIM69, TYMP, UBE2L6, UNC93B1, UPK1B, USP18, XAF1, ZBP1, ZBTB10, ZNFX1

Column: ppat.1010867.s011.xlsx-S1_File_sheet_U-HUGO_ID
Genes (110): ACHE, ADAR, ANGPT4, ATF3, ATP8A1, AXL, BATF2, BPIFB1, BST2, CCDC80, CCL7, CDSN, CHP2, CIMAP1B, CLCA2, CLDN6, CMPK2, CMTR1, COL11A1, CRB2, CXCL10, CXCL11, DDX60, DHX58, DTX3L, EIF2AK2, EPSTI1, FFAR2, FOSB, GADD45B, GMPR, HELZ2, HERC6, HESX1, HILPDA, HMCN1, HSH2D, IFI35, IFI44, IFI44L, IFIH1, IFIT2, IL1RN, IL27, IL4I1, IRF7, IRF9, ISG15, ISG20, ITLN1, LAP3, LOX, LRP2, LRRK2, LY6E, MMRN1, MSMB, MUC13, MUC5AC, MUC5B, NKAIN1, NOCT, NT5C3A, OAS2, OAS3, OASL, OR6N1, OTOF, OXTR, PARP10, PARP12, PARP14, PARP9, PAX6, PLA2G2A, PML, PNCK, PNPT1, PRG4, PSCA, RIGI, RND1, RNF213, RSAD2, RTP4, SAMD9L, SCNN1G, SHFL, SIGLEC1, SLC5A3, SP110, SP140, STAP1, STAT1, TAP1, TDRD7, TLR9, TNFSF13B, TRIM14, TRIM21, TRIM22, TRIM69, TYMP, UBE2L6, UNC93B1, UPK1B, XAF1, ZBP1, ZBTB10, ZNFX1
